Paper: PMC4338084
Source: Rummagene, which extracts columns of genes from supplementary tables. Genes are given as human symbols even where the study used another organism, and not in the table's order.

Column: pone.0117841.s003.docx-0-Table_S1_Human_qRT-PCR_primer_sequences
Caption: (Roche, Basel, Switzerland). UCP1, ZIC1, PRDM16, PAT2, P2RX5, ZIC1, LHX8, TMEM26, TBX1, HOXC9 LEP, AC**S1**  Human qRT-PCR primer sequences.UCP1, Uncoupling protein-1; PRDM16, PR domain containing 16; PAT2, Proton assistant amino acid transporter-2; P2RX5, Purinergic receptor P2X, ligand-gated ion channel 5; ZIC1, Zinc finger protein of the cerebellum 1; TMEM26, Transmembrane Protein 26; HOXC9, Homeobox C9; ASC1, Asc-type amino acid transporter 1; ADIPOQ, Adiponectin; HPRT1, Hypoxanthine phosphoribosyltransferase 1; ACTB, ß-Actin; TBP, TATA box binding protein; RPL27, Ribosomal protein L27.(DOCX)  Click here for additional data file
Genes (12): SLC36A2, ZIC1, HPRT1, UCP1, P2RX5, TMEM26, RPL27, ADIPOQ, HOXC9, TBP, PRDM16, ACTB

Column: pone.0117841.s004.docx-0-Table_S2_Taq_Man_Assays_used_in_qRT-PCR_for_charcterisation_of_human_AT
Caption: housekeeping gene ribosomal protein L27 (RPL27). Primer and probes are given in S1 and **S2**  Taq Man Assays used in qRT-PCR for characterization of human AT.LHX8, LIM homeobox 8; TBX1, T-box 1; LEP, Leptin.; PRDM16, PR domain containing 16; TMEM26, Transmembrane Protein 26.(DOCX)  Click here for additional data file
Genes (5): LHX8, PRDM16, TMEM26, LEP, TBX1
